Paper: PMC10899109
Gene lists read by software from the paper's tables and supplementary files (Rummagene). Names were converted to human gene symbols, whatever the organism studied; row order is not kept.

Column: 43018_2023_697_MOESM2_ESM.xlsx-Supplementary_Table_12-Supplementary_Table_12_RNA_Gene_Signatures_for_Improved_and_Poor_Survival
Genes (77): CYP20A1, BMS1, YBX1, NBPF26, NLRC5, GNAQ, PRMT3, TLE3, LRIG3, ICAM1, RC3H1, YY1AP1, SH3D19, TIPARP, AUTS2, PARP9, EHD1, ZNF704, DDX60L, ZCCHC24, PIK3R1, NFKBIZ, DKK3, SERINC5, OPHN1, DFFA, ABHD2, DCN, STAT1, VAMP3, ZFAND5, ANKRD13A, UBE2Z, SFMBT1, CACNA1D, MFN2, DTX3L, UBE2S, PRKX, BCL9L, PSMD5, RAB8A, TOMM7, CPD, VASP, ACTN4, SLC25A13, GTF2IRD2B, GON4L, MSANTD3, YEATS2, NCOA2, GPR137B, EEF2K, WDR1, XAF1, KDM1B, FBXL17, MYL6, AP2B1, MTOR, NFE2L2, RGS5, USP22, BAZ2A, CDC42EP3, BACH1, NEDD9, PHF20, ARHGEF11, SRSF4, RALB, NIPAL2, STAT2, CPNE3, PARP14, NISCH

Column: 43018_2023_697_MOESM6_ESM.xlsx-Informative_Nodes-Node1; 43018_2023_697_MOESM6_ESM.xlsx-Multiomic_Edges-Node2
Genes (73): C9, CAST, F12, GRB2, CFHR5, EEF1E1, MAPK12, C1R, C7, LAMA5, ERG, FN1, CFHR1, CAPN5, PIK3CB, FKBP5, FGA, AGT, GPC1, SERPINC1, HSPA5, C8B, BIRC3, TP53, MYC, PPP1R15A, VTN, CSF3R, PYGL, MYL1, ETS1, NFE2L2, NHERF1, CD82, C3, F2, MB, HDAC1, MTOR, TGFBR1, CFD, BIN1, PHGDH, C6, PLG, QSOX1, HIP1, C1QB, C5, CFHR4, FLNB, PIK3CD, GPX3, IFNAR2, CEBPA, PLOD2, CFB, SLC25A13, MRE11, HRAS, HSPA4, ACSL3, CKB, A2M, SUFU, CLU, CDH13, ALDOA, PTCH1, GNE, SERPINA1, PKM, LSP1
